Source: Rummagene, which extracts columns of genes from supplementary tables. Genes are given as human symbols even where the study used another organism, and not in the table's order.

Genes (40): HOPX MEX3B AGER RADIL EMP2 AHNAK CLIC5 EGFL6 KRT7 SCNN1G VEGFA PRDX6 CAV1 IGFBP6 CYP4B1 SEMA3E SMARCA1 SEC14L3 IGFBP2 SPOCK2 COL4A3 MMP11 GRAMD2A SCNN1B CAVIN2 RTKN2 PDPN S100A6 GPRC5A COL4A4 AKAP5 TIMP3 PMP22 LIMCH1 CRYAB SCNN1A SPARC PODXL CDKN2B SEMA3B
Column: NIHMS1523851-supplement-3.xlsx-AT1_gene_expression_with_mean-Table_S2_Related_to_Figure_5
Caption: 2017; Wang et al., 2018 was compared between WT and mutant cells (Figure 5G; **Table S2**)

Genes (33): SCD ELOVL1 ACOT7 FABP5 S100G CD74 MID1IP1 FOXP2 SFTPB KLF9 ETV5 APOC1 SFTPD CLDN3 HP CTSC CEBPA SFTA2 LAMP3 FOXJ1 MUC1 FOXA2 NPC2 WFDC2 NKX2-1 NAPSA DRAM1 LRG1 ABCA3 SLC34A2 SFTPA1 SFTPC LCN2
Column: NIHMS1523851-supplement-3.xlsx-AT1_gene_expression_with_mean-Unnamed_4
Caption: 2017; Wang et al., 2018 was compared between WT and mutant cells (Figure 5G; **Table S2**)

Paper: PMC6464111
